Paper: PMC7752265
Gene lists read by software from the paper's tables and supplementary files (Rummagene). Names were converted to human gene symbols, whatever the organism studied; row order is not kept.

Column: ECAM2020-8173147.nxml--Target
Caption: ESR1, AKT1, STAT3, and IL6 also showed high disease-related scores in the GENECARDS database (**Table 1**)  Potential therapeutic targets with high PPI correlation and high disease correlation scores in the GENECARDS databaseEGFRESR1AKT1STAT3IL6
Genes (5): AKT1 ESR1 IL6 EGFR STAT3
